Paper: PMC7384852
Source: Rummagene, which extracts columns of genes from supplementary tables. Genes are given as human symbols even where the study used another organism, and not in the table's order.

Column: ijo-57-03-0619.nxml--Factor
Caption: of growth factors/cytokines/chemokines that significantly influence the biological properties of malignant CMM cells (67,68) (**Table III**)  Examples of factors produced by CAFs, Kerat and melanoma cells in CMMIL8CXCL1CXCL16IL1BIL6IL17DACANHBEGFBDNFTGFB2IGFBP7GAP43BMP2BMP6VEGFAVEGFCCTGFPDGFRLLEPRE1LEPREL1KAZALD1
Genes (6): BMP4 MITF SNAI1 SNAI2 SOX9 TWIST1

Column: ijo-57-03-0619.nxml--Symbol
Genes (21): ACAN BDNF BMP2 BMP6 CCN2 CXCL1 CXCL16 CXCL8 GAP43 HBEGF IGFBP7 IL17D IL1B IL6 KAZALD1 P3H1 P3H2 PDGFRL TGFB2 VEGFA VEGFC
